Gene lists read by software from the paper's tables and supplementary files (Rummagene). Names were converted to human gene symbols, whatever the organism studied; row order is not kept.

Genes (6): CDH1 VEGFA CDH2 FN1 GAPDH VIM
Column: AJP-16-1-066.nxml-Table_1-Gene_name

Paper: PMC12872071
